Source: Rummagene, which extracts columns of genes from supplementary tables. Genes are given as human symbols even where the study used another organism, and not in the table's order.

Genes (8): MUC5B, GTF2IRD2, XPA, LAYN, ARMCX3, CASP14, MED12, CLEC1A
Column: v1.xml-Table_3-Gene_name

Paper: PMC11774117
